Paper: PMC6899695
Source: Rummagene, which extracts columns of genes from supplementary tables. Genes are given as human symbols even where the study used another organism, and not in the table's order.

Column: JCB-120-15933.nxml--Gene_symbol
Caption: gene chip results of the six groups of RNA samples showed that there were 12**4**  Genes downregulated in the experimental group compared to the control group (top 10)MMP10PTPRZ1MMP1MMP13TNFSF10MMP12CMPK2BCL11ADDX60OASL
Genes (10): BCL11A, MMP1, TNFSF10, MMP13, OASL, CMPK2, MMP12, MMP10, PTPRZ1, DDX60
